Gene lists read by software from the paper's tables and supplementary files (Rummagene). Names were converted to human gene symbols, whatever the organism studied; row order is not kept.

Genes (25): TP63, AR, NUMB, HNRNPK, DYRK2, RUNX3, EP300, IRF2, RPS7, TP53, PML, TERT, ATF3, HIPK2, RPL26, E2F1, TP73, RPS27L, RB1, IGF1R, XIAP, TAF1, TFDP1, TBP, HDAC1
Column: 41467_2018_4869_MOESM4_ESM.xlsx-Sheet1-Supplementary_Data_1_MDM2_targets_or_interactors_that_may_regulate_adult_neural_stem_cell_activation_and_maintenance
Caption: the levels of P53, the canonical target of MDM2, did not change in 6-mo Fmr**1**  Supplementary Data 1

Genes (13): XIAP, TBP, EP300, E2F1, IGF1R, HDAC1, TP73, TP53, RPS27L, AR, HIPK2, TAF1, NUMB
Column: 41467_2018_4869_MOESM4_ESM.xlsx-Sheet1-Unnamed_3
Caption: the levels of P53, the canonical target of MDM2, did not change in 6-mo Fmr**1**  Supplementary Data 1

Paper: PMC6021376
